Paper: PMC2938476
Gene lists read by software from the paper's tables and supplementary files (Rummagene). Names were converted to human gene symbols, whatever the organism studied; row order is not kept.

Column: main.nxml--Gene_Names
Caption: Histograms (M/L and H/L, Figure 1E) reveal that log**2**  Selected Entries for Putative Nucleolar SUMO2 Substrates from MaxQuant AnalysisALPLDKC1NHP2NOLC1NOP58CDKN2AGPIKLHDC3NFIXPDLIM7SUMO3
Genes (11): ALPL, CDKN2A, DKC1, GPI, KLHDC3, NFIX, NHP2, NOLC1, NOP58, PDLIM7, SUMO3
